Paper: PMC11091836
Gene lists read by software from the paper's tables and supplementary files (Rummagene). Names were converted to human gene symbols, whatever the organism studied; row order is not kept.

Column: bvae085.nxml-Table_2-Gene
Genes (20): AIP, ATRX, CDH23, CDKN1B, DICER1, GNAS, MEN1, MLH1, MSH2, MSH6, NF1, NR3C1, PIK3CA, PMS2, SDHA, SDHAF2, SDHB, SDHD, USP48, USP8

Column: bvae085.nxml-Table_3-Gene
Genes (7): AIP, CDH23, DICER1, MLH1, MSH2, SDHA, USP48
